Paper: PMC10230079
Gene lists read by software from the paper's tables and supplementary files (Rummagene). Names were converted to human gene symbols, whatever the organism studied; row order is not kept.

Column: Table2.XLSX-Supplementary_Table_2-Unnamed_1
Caption: Click here for additional data file
Genes (729): POLE, GNAS, ROS1, NFKBIE, PHOX2B, CCND2, TET2, DNAJB1, TNFRSF14, MYCN, SEPTIN9, SDC4, FANCF, MYCL, SIRPA, CTNNA1, CLIP1, DDX10, HMGA1, TRRAP, TMSB4X, BTG2, FAT4, SIX1, ASXL2, CACNA1D, EML4, TRD, CCNE1, POU5F1, TPM3, CEP43, CHCHD7, MAFB, FNBP1, LSM14A, GAS7, NONO, CDK4, ERCC5, NBEA, DCTN1, SEPTIN5, TBX3, CPEB3, FLCN, TEC, PWWP2A, HSP90AB1, NDRG1, CD209, DDB2, SMC1A, MSH6, LATS1, H3C2, CRLF2, HOOK3, BAZ1A, ARID1B, FAM131B, ETV1, CXCR4, NUMA1, KIF5B, PBX1, POLR2A, CDKN1B, EPS15, SMAD4, U2AF1, TRIP11, BCL7A, CRNKL1, DEK, TFRC, NSD1, CUL3, ETV5, ERCC4, RPL10, MYD88, ZEB1, FAM47C, FOXO4, COL1A1, MPL, DDX6, PPP2R1A, YWHAE, CBL, KLF6, GMPS, EBF1, ZCCHC8, RAD51B, PRF1, COL2A1, FBXO11, FANCE, MTCP1, TSC2, MSI2, AMER1, RET, NFKB2, EP300, GATA3, NTHL1, BRCA1, CREB3L2, CIITA, TRIM33, COL3A1, TSHR, CARD11, CCNC, FEV, PTPN13, ZNF429, CBLC, ERBB4, BRD3, CTCF, PIERCE2, HERPUD1, WNK2, PTPRT, WWTR1, PAFAH1B2, FCRL4, CSMD3, PDGFB, SOCS1, RSPO3, GNAQ, TFG, SMARCA4, RPL5, SLC45A3, TRA, MSH2, CDKN2C, TPR, FAS, FOXL2, RGPD3, HNF1A, CLP1, GNA11, SH3GL1, APC, PTPRD, XPA, ELN, IL2, MDM2, KLK2, ARHGAP26, CARS1, CDH11, FAT3, PAX8, ZFHX3, BTK, BCL10, SET, ELF3, RMI2, ARHGEF10L, P2RY8, DDX3X, FOXO3, KNSTRN, CTNNB1, EED, CNBD1, XPO1, ACKR3, HLA-A, CTNND2, MALT1, ATRX, CDK6, STAT5B, HIP1, SMARCD1, HNRNPA2B1, PATZ1, MAP2K4, DAXX, EIF1AX, PRKCB, FLNA, SUZ12, PRDM1, COX6C, KDSR, ID3, SPEN, STAT3, LMNA, HOXD11, ITK, NTRK1, RAF1, ASXL1, OLIG2, NUTM1, CASP8, NR4A3, MAP2K1, PCBP1, NTRK3, UBR5, SETD2, XPC, NBN, SPOP, NF2, CHIC2, CNTRL, CUX1, CHEK2, HOXC11, PDCD1LG2, SS18, SRSF2, IDH1, MLLT6, SDHC, OMD, CD28, CDX2, IL21R, NSD3, ZNF521, CDH1, POLQ, FUBP1, ABI1, POLD1, TAF15, DNM2, ACVR1B, PRPF40B, ARHGAP5, RAC1, SMAD3, TGFBR2, WT1, FLT3, NFIB, VHL, NFATC2, FANCG, SSX2, VAV1, CRTC1, CANT1, STRN, NPM1, PAX3, BCL9L, MTOR, MUC16, DNMT3A, CTNND1, NUTM2B, LYL1, FKBP9, CCR4, BCL11B, TLX3, CEBPA, TNC, ZBTB16, FGFR2, CDKN2A, TMPRSS2, DDR2, RB1, PRCC, GPC3, CASP3, EPHA7, CCR7, ACVR1, FANCC, LIFR, NT5C2, SUFU, ZNRF3, MYOD1, CSF3R, ERBB2, PHF6, MDM4, CDH10, CYP2C8, MYC, TSC1, AKAP9, RANBP2, GPC5, ESR1, CHST11, SFPQ, PDE4DIP, CNTNAP2, AR, SHTN1, TCL1A, POLG, BARD1, IGL, FLT4, DCC, KLF4, FGFR1, GOPC, SF3B1, KAT6A, TRIM24, TAL1, AKT1, PIK3R1, ACSL3, FOXR1, HRAS, NCOA2, IKBKB, MAP3K1, PPM1D, TBL1XR1, HEY1, NCKIPSD, SPECC1, ATP2B3, EZR, MECOM, RAD21, ZMYM3, USP44, TERT, ELL, CAMTA1, PDGFRA, MAML2, AFF3, ERBB3, VTI1A, NCOA1, USP8, ATP1A1, JAK3, APOBEC3B, DICER1, BUB1B, ERCC2, GRIN2A, POT1, IL6ST, RUNX1, IGF2BP2, KDM5C, JAK2, SMARCE1, STAT6, MUC4, TP63, TPM4, CREBBP, NCOR1, PALB2, ARHGAP35, BCL2L12, NCOA4, BCL9, REL, ELK4, KDM6A, CD274, A1CF, DGCR8, RFWD3, BAX, HSP90AA1, DDX5, GATA2, CCNB1IP1, EGFR, RNF213, BCLAF1, FOXO1, PRDM2, KMT2A, PTPN11, DDIT3, ARHGEF10, CDKN1A, FAT1, KDM5A, FANCA, EPHA3, BCL6, NFE2L2, MAX, MAPK1, RARA, LRIG3, BCR, ECT2L, BAP1, ARHGEF12, GPHN, GLI1, CYLD, BCL2, MLF1, FES, MLLT1, FEN1, NOTCH2, PBRM1, MAF, TFPT, HIF1A, CTNNA2, IDH2, HLF, LZTR1, CNBP, ATM, NACA, TCF3, HOXA11, PRRX1, RALGDS, CCDC6, STAG1, PRKD1, DROSHA, SRGAP3, MYH11, PMS2, STAG2, MYH9, ETV4, POU2AF1, FOXA1, PIK3CB, CRTC3, BIRC6, STIL, WIF1, TFEB, RPN1, MLLT10, SOX21, EIF3E, LCK, BCOR, FUS, USP9X, PRDM16, SRC, CCND3, CSF1R, MYB, MLLT11, S100A7, TMEM127, LATS2, HOXD13, CDC73, LARP4B, LCP1, LRP1B, FCGR2B, RAP1GDS1, HOXA13, HOXC13, PTCH1, SNX29, FHIT, BLM, TCF12, PICALM, TCEA1, PAX5, KAT7, PDGFRB, SDHD, H4C9, BMP5, LEF1, SRSF3, RUNX1T1, THRAP3, LYN, ZNF331, RBM15, SSX1, NUP98, EZH2, ARID2, CREB1, ELF4, AFDN, ISX, LEPROTL1, QKI, AFF1, EXT2, B2M, GATA1, BRCA2, PLCG1, CBLB, KEAP1, PMS1, BCORL1, RSPO2, FBXW7, PPARG, PPFIBP1, MITF, SBDS, RABEP1, ERG, ANK1, ARID1A, NSD2, ALK, CD79B, TNFAIP3, KDR, KIAA1549, IKZF3, CLTCL1, KIT, ATF1, NCOR2, ARAF, PAX7, MACC1, GRM3, TENT5C, FH, TCF7L2, SYK, KAT6B, IRF4, CYSLTR2, ZNF479, ETNK1, CCND1, PIM1, MN1, ATIC, IRS4, PRKAR1A, PCM1, MAP3K13, TLX1, PTPRK, CLTC, SMARCB1, ROBO2, TP53, SOX2, KMT2C, PSIP1, ABL1, MYO5A, ABL2, NUTM2D, PTK6, ERCC3, MB21D2, FOXP1, PTPRC, USP6, NOTCH1, RNF43, MUTYH, CIC, LPP, RAD17, CHD2, AFF4, MED12, LHFPL6, CHD4, KCNJ5, CNOT3, WRN, FGFR4, MSN, PTPN6, WDCP, PLAG1, TAL2, HMGA2, SFRP4, CBFA2T3, SDHB, ITGAV, SMAD2, IL7R, HOXA9, MET, IKZF1, SLC34A2, CD74, FBLN2, ETV6, PRKACA, CASP9, TRB, MLH1, AXIN2, MAP2K2, CBFB, ZMYM2, WAS, CDK12, NKX2-1, SMO, KNL1, MGMT, FSTL3, NRAS, PTPRB, ACSL6, RHOH, KTN1, NIN, STK11, EWSR1, SSX4, KMT2D, ZRSR2, JAK1, AXIN1, BRIP1, SEPTIN6, MEN1, H3-3B, CREB3L1, PER1, BTG1, CDH17, EIF4A2, FLI1, FAM135B, NF1, TRAF7, NAB2, PTEN, NRG1, SETDB1, ARNT, BCL3, RGS7, BCL11A, ZNF384, EXT1, PML, SDHA, ERC1, RECQL4, TET1, FGFR3, BMPR1A, PIK3CA, TNFRSF17, PABPC1, TFE3, SGK1, SIX2, LMO1, TRIM27, EPAS1, MLLT3, TOP1, SDHAF2, RBM10, DCAF12L2, BIRC3, ALDH2, SS18L1, N4BP2, PREX2, FANCD2, PPP6C, IGH, JAZF1, SND1, AKT2, ACVR2A, FIP1L1, SH2B3, JUN, SKI, ASPSCR1, LMO2, BRAF, CEP89, IGK, ATR, AKT3, SETD1B, NUP214, CALR, GOLGA5, KRAS, CD79A, SETBP1, MRTFA, BRD4, MNX1, LASP1, RPL22, MUC1, RHOA, SALL4, H3-3A

Column: Table2.XLSX-Supplementary_Table_2-Unnamed_2
Caption: Click here for additional data file
Genes (685): IQGAP1, UST, HAVCR1, RUNX3, LRP5, DMRT1, CDC73, ADH1C, CHRNB4, RUNX1, FANCG, PRF1, PALLD, CPNE3, FANCD2, DDB2, ACD, RPSA, CD44, ERBB2, ELANE, CYP1A2, CASR, LEF1, ICAM5, CYP1A1, SMAD3, XRN2, NPC1, IFNA17, PRKCA, HLA-DQB1, KLF6, COL7A1, FTO, CRP, SERPINE1, PRKN, EP300, CDK5, RASSF1, MLH1, CR2, PRDX2, TGFBR2, SMARCA4, HAVCR2, STAT1, DNER, GATA2, RAD51, CSE1L, KITLG, TNS3, CEP250, ITGA2, XRCC2, CNEP1R1, CDH1, CYP11A1, ABCF1, KLK2, SDHAF2, AKAP12, EPCAM, GAB1, IL10, TLR2, APOBEC3B, ATR, GSTA1, HNF1B, TACC3, SELE, GSPT1, FBXW7, FANCM, ITGA9, CD28, PIN1, SH2D1A, AIP, POLE, CTBP1, ABCB11, POLI, MTOR, OCA2, NKX3-1, RECQL, ADD1, HLA-DQA1, ATG5, DSG2, CDKN1C, AKT1, MYO9B, PHF6, CDKN1B, GPX1, SUFU, MAGEC1, PMS1, POLB, PPP2R2A, TIMP4, SRC, PTEN, SPP1, ABHD16A, HTATIP2, FLCN, TCN2, PIK3CA, YBX1, CTHRC1, BRCA1, IRS1, IL37, IL32, ICOS, EPHB2, XRCC1, THEMIS2, RGS22, CP, NAT1, FGFR4, RAD50, HIF1A, VEGFA, ABCA1, CXCL12, DNAJC1, CTNNA1, MMP3, JAK2, XPC, ABCC3, VHL, FGFR3, GNB3, HIP1, GPC3, RAD51D, SLC4A7, BARD1, RECQL4, IL13, NCOA1, SDHB, CYLD, MPO, IL16, LHCGR, BMPR1A, CLPTM1L, GSTM3, RET, IGFBP5, FAH, FANCF, TSC1, FGF19, ANKRD26, TSG101, DEFB4A, SMARCE1, RB1, NOD2, ATF7IP, ATXN7, RNASEL, TNRC6B, TNFAIP2, PTPRJ, ENO1, PHB1, FOXP1, CDK4, XRCC6, HPN, EWSR1, FOLR1, DIS3, PPP2R5B, CDK1, TLR9, FH, CYP2C19, GJB2, WWOX, SPRY4, RFX6, WRN, MBD4, MDM2, SMAD7, KIF1B, TSBP1, MSR1, FOXE1, PPARGC1A, ZBTB20, HLA-DPB1, PLCE1, HLA-B, CHFR, RINT1, BIRC5, SRGAP1, IFNL3, CEP290, LIG4, MAP3K1, TOPBP1, STK11, CD226, SERPINA1, TMEM127, UGT1A10, FANCC, MTHFR, SUV39H2, PMS2, VARS1, ACACA, FGF23, CCND1, UGT1A7, CYP2E1, CASP8, CEP152, IFNG, IL1RN, PAX8, RTEL1, TUBB3, RAF1, BRCA2, CYP7A1, IL23R, MAX, HCN1, EXOC2, DNMT3A, CRTC1, NAT2, PRKDC, HSD3B2, NTHL1, LOX, NEK10, XPA, HLA-A, ERCC1, ARL6IP5, TP63, SAMD9, NOS3, DNAJA4, BAG1, KDR, COMT, MUC5AC, CASP3, BTNL2, STAT4, HRAS, C18orf54, SULT1A1, PTGER4, ESR1, CDK2, STAT3, TNFRSF11B, KRAS, RGS17, TP53BP2, MTAP, MIER3, FAN1, CCR5, CUX2, SHROOM2, POU5F1B, CD80, PON1, ALK, CASP10, MMP7, MTR, XRCC5, CYP17A1, DOCK3, LMO1, PDE11A, ATM, UGT2B17, CHRNA3, MET, PDCD1, CDH13, MLF1, POT1, CASP9, SRY, PTPN11, PTPN13, BMP2, CREBBP, FANCA, MBD2, RRP1B, MAD2L1, PTCH1, MC1R, IL17A, TXNRD2, MSH3, NF1, CAV1, CHEK2, PDCD6, FLT1, PGC, MSH6, ERCC2, MCPH1, NXN, HLA-G, SLC11A1, IGF1, ERCC6, MRE11, NQO1, MYC, POU2AF3, CCDC3, CR1, ACVR1B, IL27, FBXO10, BAP1, ABRAXAS1, FMN1, ADIPOQ, CD14, STX1A, ABCG8, MMP14, JUN, NR5A2, POU5F1, CXCR4, JAZF1, CHRNA6, ITGB8, NEK2, APC, MUCL3, TGM3, CDKN2B, IL4, KCNQ1, WRAP53, YTHDC2, PDE4D, SLC45A2, CYP2A6, IGF2, TNF, ADRB3, OGG1, CFTR, HFE, BCL6, EHMT2, CTC1, PCNX2, ARNT, GNMT, EGF, TLR3, TP73, CDH17, DAB2IP, SAMD9L, PTPN12, XRCC4, PML, IL1B, ETV6, HSPA1B, KLK4, TRPS1, ESRRG, MIF, PEG10, PRKAA1, ARHGAP26, LZTR1, PTHLH, RAD51B, IL6, SMAD4, IGFBP3, RAD54B, DOCK8, PDCD6IP, CHRNA5, SPATS2L, PTGIS, TIMP3, MN1, DIS3L2, CHRNB3, NBN, MITF, MAD1L1, CYP2D6, ELAC2, GNAQ, CASP7, GTF2H1, FSIP1, TMC8, VEGFC, C2, EFCAB13, GRAMD1B, REV3L, GSTP1, ICAM1, HOXB13, BACH1, SMARCA2, EGLN2, LIN28B, APOBEC3A, CCR2, CD83, SDHD, RAD51C, BMPR1B, FOXF1, GSTT1, MUTYH, HNF1A, CYP19A1, IREB2, KIT, NF2, TNXB, BCL2, LEPR, TYMS, PDZK1, TNFSF8, CD209, CYP1B1, MPL, TERF2IP, AKAP13, CLOCK, ABCG2, HMOX1, NR1H2, PPARG, UGT1A1, MGMT, LBP, SRP72, CNTROB, CDKN1A, KLLN, GPC5, IL12A, MDC1, ATG10, CCL2, TET2, IL12B, SDHA, FEN1, MDH2, ZBTB16, PADI2, LTA, TOX3, PALB2, PPARGC1B, DES, EHBP1, GREM1, FASLG, SBDS, GADD45A, LPP, FANCE, PDGFRA, MEN1, DDX41, BMP4, THBS1, LZTS2, SDHC, EPHX1, HMMR, DICER1, SLC25A13, IL12RB1, PER2, SAA1, PEX14, KIF23, TLR4, ARID1B, PGR, TMC6, ADH1B, DCC, TSHR, HDAC9, SNRPE, ATP2A3, PPM1D, DLC1, NRAS, FAT4, ESR2, MMP9, IGF2R, ALDH2, HLA-DRB1, NOC3L, ERCC5, ACTA2, TRIM37, MMP1, EPHB1, RAD54L, MSH2, LGALS3, TSC2, EZH2, NME1, IRF4, NOS2, ARL11, PSCA, RHBDF2, PTGS2, MEFV, ERCC4, CRYZL1, CBL, LHB, PIK3CD, BUB1B, IRX4, RSPO1, CCNE1, XIAP, FAS, APEX1, ERCC3, MICA, LAPTM4B, CD82, IL7, SHBG, BUB1, EGFR, ARID1A, PRDM9, ABCC1, GALNT12, RMND1, JMJD1C, PAX5, VTCN1, PRSS1, FAM111B, DROSHA, RPS20, SOD2, SLC14A1, TNFRSF10A, PLD2, CD86, PHOX2B, WT1, ATP2A2, TYR, AURKA, SMARCB1, WAS, CTRC, IRGM, TGFBR1, HMBS, RGS6, FGFR2, SPRTN, MLH3, DENND2A, PSIP1, PRKAR1A, ADAMTS2, MMP2, TINF2, GSTM1, CASP5, PRDM2, TWIST1, CTR9, EFNA1, MYCL, NRG1, ZNF350, LGR6, ACE, MRTFA, AR, IKZF1, LSP1, CELSR2, EGLN1, RECK, DNMT3B, CD70, NQO2, BRIP1, VDR, TCF3, IL15RA, CTNNB1, NFKB1, CDKN2A, TIMP2, IL18, EXO1, XRCC3, MLLT10, TERT, ADH7, MYB, PARP1, TGFBR3, NCOA3, MAP2K1, PTPRCAP, MTNR1A, PLA2G2A, CCHCR1, LEKR1, MSMB, CXCL8, RBBP8, IL2, MUC1, FLT3, MBL2, MTNR1B, CTLA4, ESCO1, HSD17B2, MORF4L1, PRRC2A, COQ5, AGER, CEBPA, SMYD3, TP53, POLD1, SPARC, ASH1L, BLM, TGFB1, AXIN2, POLH, MTRR, EXT2, EFL1

Column: Table2.XLSX-Supplementary_Table_2-Unnamed_3
Caption: Click here for additional data file
Genes (159): MPL, GATA1, EED, CARD11, RAD51B, MAP2K1, RET, NTRK2, SMARCB1, BCL10, SH2B3, SUZ12, ASXL1, CRLF2, BRIP1, ECT2L, CHEK1, FOXP1, EZH2, GATA2, RUNX1, MAF, MEF2B, CBL, KMT2A, RAD54L, CREBBP, ERCC2, HRAS, TLX1, SOCS1, ID3, TRB, MAP2K2, TRA, PIK3CA, ESR1, KDM6A, PTCH1, PPM1D, PDCD1LG2, NTRK3, DNMT3A, MTOR, JAK3, ATM, MLLT10, RAD51D, DEK, ERBB2, STK11, IDH2, TCL1A, U2AF1, BARD1, ALK, JAK2, BRCA1, TSC2, PHF6, STAT3, CD79B, NOTCH1, STAT5B, ZRSR2, NOTCH2, MET, CEBPA, CIITA, EP300, BRAF, ABL2, BIRC3, TET2, ROS1, RHOA, NPM1, CCND1, CSF3R, IL3, CDK4, ABL1, IRF4, RELN, TP63, ETV6, SRSF2, TSC1, CXCR4, ARAF, FLT3, TNFRSF14, FGFR3, KIT, NF1, TLX3, TCL1B, RAF1, BCOR, WT1, FBXW7, FANCL, CHEK2, GATA3, BTK, BCL2, CCND3, PTEN, BCL6, TNFAIP3, TRD, RARA, PDGFRB, MYD88, TCF3, MAFB, KRAS, STAG2, TYK2, KLF2, SF3B1, RAD51C, DUSP22, CDKN2A, PDGFRA, NRAS, CALR, CBFB, FGFR1, EGFR, PTPN11, EPOR, RBM15, MDM2, JAK1, MALT1, AKT1, TP53, BRCA2, KMT2D, PDGFB, LMO2, FGFR2, ARID1A, IL7R, TAL1, IKZF1, CD274, PALB2, MYC, CDK12, TRG, SETBP1, NTRK1, CSF1R, ETNK1, NRG1, FLI1, IDH1

Column: Table2.XLSX-Supplementary_Table_5-Unnamed_4
Caption: Click here for additional data file
Genes (1101): TRIR, GMEB1, ENOPH1, SLC27A5, TRPV1, NDUFAF8, FOXF2, EID2B, PPA2, ITGA9, BUD23, EGLN1, YPEL5, KIFC3, RMC1, C6orf58, SLC2A8, MYOM1, SUN1, HSP90AA1, RFXANK, P4HA2, BCL6B, FUNDC2, KLB, TSEN34, TTC9C, ARHGAP15, FAM131A, GSTM3, NUDT3, GALE, PPP1R26, HKDC1, NTN4, ZNF518A, SH3BP5, HACD4, CEP295, AP1B1, LAPTM5, ICOSLG, RFWD3, KLHL27, ADSS2, CCNB1, JAM2, IGF2BP3, COX6C, RNF223, CMTM3, TMEM190, PLOD3, CAND1, LDB3, POPDC1, ADCK2, ADRB1, VAMP2, C1orf198, MYH9, SNX5, TCN2, PCDHB14, PAQR6, GMPR, CDC25A, SUGCT, NAA20, SULT1C2, RAB10, CORO1B, PLD3, IFIH1, ZNF841, BLM, PPOX, METTL4, IRS2, CDC42BPA, DNAJC1, USP36, NAAA, SIX4, EVI2A, SPSB1, SMC5, HSPA12B, GTSF1, H3C14, TTYH1, TIMM23B, TBCEL, CDC7, SLC35B2, RTN3, FUZ, RNH1, TNF, PMM1, LRRC23, TSN, DDX24, RAB5A, RBM17, RBM26, PRR12, ZNF827, ACTR2, ITGA8, AKT1S1, PINK1, OMA1, REG4, SAXO5, SEC13, KDM5B, PEX14, NCOA1, SLC37A1, PRPF3, STXBP3, DCTD, SFXN4, CHSY1, NOTCH3, CRYM, ILF3, GPR3, ERVFRD-1, TSPAN17, SFMBT2, TRAPPC3, SERPINA1, MYL9, PARD6A, PIDD1, OAS2, ATP6V0E1, MCC, NLRP12, POT1, APOBEC3C, NES, EHD2, PHACTR3, C2orf15, GEMIN4, FBXO7, FAM220A, N4BP2L1, IARS1, ZMYND8, ZNF593, SESTD1, GRK6, UQCC3, ARHGAP12, YARS1, DNTTIP1, MOB4, COL9A2, NUP98, UGT1A4, EEIG1, LETM1, SEPTIN11, CYP2C19, TTC34, NUP50, TAS2R5, CMTR1, DYNLRB1, CASS4, ANKRD11, TRIQK, AATF, NOTCH2, STYX, AFAP1, MOV10, PRUNE2, FMO5, ABHD14A-ACY1, SYNM, ST7L, KIF26B, SLC46A1, DGKH, MCM3AP, SNPH, TMEM39A, FBXL13, B3GAT3, LOXL2, IRAK3, REG3A, FOXP4, KLRC3, FCHO1, EIF3K, RBX1, METTL9, ZNF180, ARSK, ATP1B3, NCLN, TCTN3, ATF6, PTGER2, PALM, TMEM220, MRPL32, POLG2, PNO1, PSMD1, ZBTB7B, ITSN1, COPZ1, NKAPD1, VPS26B, TMEM250, AZI2, SRP72, PPP2R3B, C21orf58, CFAP410, AAK1, NECAP2, CHCHD7, SLPI, AKTIP, EMG1, RADIL, PSMD10, APBB1IP, ACSM3, ETS2, IRF6, ZBTB5, NUDT4, ROM1, POMT2, ZC3H7A, PRDX1, ZNF511, NOC4L, MPP7, ZNF224, STOML2, EPB41L4B, CYP4F12, MMAB, C19orf73, CENPO, PKP4, VAMP5, FNDC3B, PCDHB12, KCNJ11, SPATA1, CNOT3, C12orf57, SEMA3D, CDC34, DLG4, GTF3C3, RSRP1, JAKMIP2, DOK1, CEP131, MIS18A, GPR15, SGTB, ZNF300, CD151, CIT, DEPDC4, DDC, CYP1B1, NINJ1, PPIP5K2, MSH2, FUT5, FMO1, PPP1R3G, AMPD3, MAFF, RBCK1, DHRS4, ANKRD18A, FBRSL1, ZBTB44, CA9, KLF11, MREG, ARHGAP23, TNNC1, CLPTM1L, WDR3, SLC30A1, COX10, TP53I13, MAP2K1, DAB2IP, TGM1, ST7, GMEB2, WDR91, STPG2, EIF4ENIF1, MOXD1, TARS2, ARHGEF10, H4C2, AP1M1, SLC2A6, LMO4, DNAH14, SLBP, GCKR, EMC8, SCAMP4, BRD2, TMEM92, ALKBH1, FOXO3B, ARHGEF4, STC1, NFIL3, RNGTT, MEIS2, F13A1, SIX5, SFRP2, RUNDC3B, KCTD6, R3HDM2, DIS3L2, ICAM1, TAB2, USP46, BOD1L1, RBP7, BABAM1, PAX8, SLC9A6, HADH, GLUL, PHLPP1, BMI1, CATSPERE, KLF7, SAAL1, POC1B-GALNT4, PKNOX1, RBM19, FAM227B, DHRS3, SETBP1, ABCD4, OTULINL, ERAP1, REV1, PHACTR2, GATB, SLC6A14, TPM2, CLDN4, SYCP2, CHMP1A, CALCB, SAXO4, RBM3, FOXP2, ZBTB45, SHKBP1, CDK6, ZNF709, SLC26A2, STPG4, MRPS7, RHEX, YEATS4, IER5L, CNOT11, GGPS1, METTL5, GALNT18, ZNF138, SNRPB, IFI27, MS4A8, ERO1A, ACSF2, SRP9, TMEM209, ALKBH6, SPINT2, CALCRL, C17orf58, ARHGAP11A, PARG, TCEA1, FBXO44, MIPEP, NOXA1, ENTPD7, ZNRD2, HYLS1, THRAP3, CTNNB1, HPRT1, TNFAIP8, CDON, DDI2, KLHL2, ECHDC1, CANT1, LRRC9, ACTR3C, PCBP4, CMIP, MSC, LMNTD2, ZNF771, TIGD5, C8orf33, TOMM40L, GPATCH11, SERPINE3, LIMD1, RBPMS2, HNF4A, TVP23A, TASP1, ITGA10, PTHLH, SLC68A1, SCIN, EIF2A, PRKAB2, MAMDC2, CEP57L1, CCR2, CREBBP, MCOLN3, PNRC1, GJA9, PEX19, FANCD2, C8orf74, LDLRAD3, BCL9L, HDAC7, FERMT1, MGAT4A, SPOCK2, MIMS2, HCN3, MZT1, TNFRSF13B, ZNF296, HIRIP3, TEX35, RELT, AP4M1, UNC119, ZC3H12D, OPA1, RUMY3, GLG1, PHF11, CES2, ASPM, CCDC32, TPD52L1, TMEM14B, RNF183, PIM1, GOLGA5, L3MBTL3, MOGAT2, COA1, MMP2, RPL13, NUMBL, ADORA3, DTWD1, RBBP6, EIF4E3, CYP7B1, TIMM9, EYS, RNF111, ARSG, MTERF2, SEMA3A, RYK, ZNF71, CDCA8, SLC4A5, CACNA1C, ESRP1, EHBP1L1, SCN11A, CCDC74B, CSNK2A1, ARL5B, EREG, AK1, LCMT2, SPDYE9, POR, ZNF610, ADA, PTCH1, NPHP4, PMAIP1, BCAT1, STEAP3, CPTP, COL28A1, MCOLN1, DSEL, CNBP, SLC26A11, MAP3K11, AKR1B1, NEDD8, POLD1, PLEKHJ1, TLR2, SVBP, SERPIND1, TIGIT, RASA1, CKS1B, NPIPA3, QKI, HSPA14, C3orf62, ORAI3, STEAP4, WBP1L, TNS2, SIGLEC7, CKMT1A, FAM169A, SENP2, HS2ST1, DDX43, CAT, PPIAL4G, TMEM106B, LAMTOR2, HOXB6, ENG, GCNT4, YIF1B, SNX25, POP5, TOMM20, NUDT2, TIMELESS, TMEM184B, COA5, NCF2, MEMO1, PROSER3, FLRT3, SLC44A4, CD99, C9orf72, VCPKMT, ATP6V1F, FXYD6, RDH14, TRAPPC6B, RAMAC, TUBB4B, LTBP2, PTPRZ1, LUC7L3, P2RX4, GPATCH3, SBF1, PCK1, TGFA, MCUB, CACTIN, CDC73, TBC1D13, NDUFA10, FAM167B, RGL1, SLC33A2, TMEM150A, SMOX, C5orf15, PAAF1, PFAS, MLF2, PRKG1, CAMSAP3, CNIH4, ARRDC4, CNP, IL33, PEX3, COMMD10, RIPK2, ZNF518B, POLE2, HMOX2, LLGL2, RNF32, CIART, MRPS27, ARPC3, RNF216, FAM219A, EED, LFNG, MPHOSPH6, NOG, IRX5, PI3, SLAMF1, IMPACT, P2RY2, ELAC1, GPD2, ZNF70, RAB34, NDC1, USP48, FAM219B, MACROH2A1, PROM2, AP1S3, CAPS2, NCS1, IQUB, PMP2, ZNF892, GVQW3, RFC4, ZNF382, H3C1, MAT2A, SLC25A23, VAMP1, ARIH2, PIP4P2, TIMCC, ZNF423, VDAC1, HGF, ALPK2, CENPL, CYP4V2, LYRM2, FMNL3, TSPYL5, TET1, LPIN1, TDRP, RALGAPA2, JAM3, ZNF845, MPDZ, ZNF662, SFRP1, FOXL1, RSL24D1, H3-4, IRF2BPL, MEF2A, ANKRD9, MITF, ATPSCKMT, MTMR12, NDUFA3, AP4E1, SOCS5, SPCS3, HSDL1, NOP58, MRPL40, SUCLG1, MAST3, APH1B, MAN1B1, CLASRP, MYO7A, HSPA5, PSD, KY, TAF4, GCM2, STX1A, TAF7, GRIN3B, MTFR2, TCHP, VPS41, SLC66A1, SELENOW, PRRT1, FBP1, TIMM23, ABHD16A, CTSO, SCARF2, ZFYVE26, CROCC, ZNF444, FBXO46, PRTG, DNM1L, TANC2, SF3A2, POLR1D, ZNF550, TMEM143, FBXL2, DCHS2, EEIG2, PHLDB1, HECA, SMIM5, MTO1, RPL27A, RHPN1, TRIM11, DYNC1LI2, COG1, RDX, YTHDF3, USP17L24, LRR1, AMPD2, KIF23, MMP28, GTF3A, ADGRG6, LRP3, LDAH, FBXW12, GPR18, BRIX1, BAIAP2, CD96, CABYR, SERF2, SLC66A2, UBA6, NBPF8, SOWAHB, STMN2, KLHDC2, TCF7L2, FCGR1A, IKBKB, SF3B3, MVP, IL10RB, PRKAG1, MRPL21, RPS6KC1, MRPS23, PCDHB3, GPR62, LAD1, TAP1, MAN2A2, PLEKHM2, DDX56, PLEKHN1, H2BC17, STARD3NL, GBP1, SLC41A1, MTMR14, ACTR3, ANKRA2, FGFR1, KCNQ5, FAM167A, OCIAD1, LNPK, PINX1, CCPG1, REX1BD, CSRNP2, EIF4E2, PRR13, NTM, SLC39A8, INPP5D, RBM7, TBCC, CENPE, SMG7, NDUFAF6, TTYH3, ITGA5, CHST11, ZBTB20, ATP6V0D1, SAT2, ANAPC13, PUS1, BICC1, CDC42EP5, KLF13, CTSW, TSFM, DKK3, SLX4, TMPRSS9, CSE1L, CACNA2D4, PSTPIP1, ADAM28, CFAP418, TCF20, USP17L20, ADD1, WDR4, BAZ1A, SPATA6L, C1orf115, SLC35G1, STRAP, CCDC43, MRC1, FRA10AC1, MBD5, PAK2, ZFTRAF1, RLN1, THNSL2, RASAL1, TMC3, TRPM2, UTP14C, MOSPD2, EIF4EBP2, SLC35A5, FGL2, MOSMO, IFT140, POGLUT2, CHD9NB, GFPT2, H2BC6, VMAC, AOAH, FBXO33, STUB1, REEP4, PCDHA8, PECAM1, PSORS1C1, FUOM, NOMO3, LCK, MFHAS1, MRE11, IZUMO4, FES, RPL6, ZC3H18, YWHAE, FEM1B, RNPEP, RIPK3, TRAPPC9, TOLLIP, NRDE2, GALNT3, ATP10A, MRTFA, KRI1, NCOR2, SLC22A3, MYCBPAP, ACACA, PACS2, VWA8, BSG, GTF2H1, NUP210, DERL3, PIGF, TRIM29, SRGAP2, EFCAB13, WRN, PLA2G10, MEPCE, GALK1, ARL8B, SPATA12, ATG16L1, POP7, NUP155, SETD3, IQCC, LEMD3, UBTD2, OR1L6, CA2, CCDC97, EEA1, MALT1, C12orf75, H4C6, KPTN, PARP10, VIRMA, CARD10, ZNF451, CCM2L, F3, CYTH3, HIPK3, KIF3B, H3C10, CUTA, GTF2H3, APOC1, DRAM1, PWWP2B, NOP16, PALM3, CBX1, MFSD8, PXYLP1, BRF2, CMPK1, OR2A7, FTSJ1, NRXN2, ANAPC5, FCRLA, AKAP17A, SH3BP5L, COPB1, FUCA1, NEURL4, DR1, DMXL2, ATRN, DUSP26, UBE2Q1, RAB6B, SOX12, TRPM5, BLOC1S2, SLC71A2, PAPLN, MMP3, OPA3, NAV1, INTS1, DUSP4, CCNI2, HOXB4, MAP10, NEMP2, BBLN, TNFRSF17, GTPBP2, PPID, PAK1, BIN1, RPRM, NDUFS5, TMOD1, HACD2, RUVBL2, ACSF3, PDE2A, KLHL6, COPZ2, BAIAP2L1, NELFB, CHD1, ACSL6, PSMD3, S100B, PCDHGA10, WBP2, TSPO, NR1D1, FZD9, CSF3R, FANK1, OLFM1, STK16, PLRG1, ZNF791, MATK, LY75, SCARF1, LSMEM1, PRDX3, TNPO2, ATAT1, B4GALT7, COBL, TAS2R31, SRGAP1, MYO5A, PRKAR1B, ZNF79, PCGF3, CNN1, CKMT2, IL20RA, SYNE3, HGS, CDYL2, NMNAT3, PKIB, CHST14, MYL12B, GPR63, HDAC10, APLP2, SMG9, HSPA12A, CSNK2A3, ZNF552, TTC19, UIMC1, PPP2R5C, FASTK, ALG3, CNTNAP1, SCN7A, PHLDA1, LPCAT1, EXOSC5, GAR1, SGPP2, GCFC2, KCTD21, GPR65, GZMK, MAGEF1, URB2, DMC1, SLCO1C1, ANKRD53, KCNMB2, BAZ2B, RTL8C, CDKN1A, OAZ1, PTCD1, LRP10, DHRS4L2, SMG6, MTCP1, EID2, UBXN11, TSBP1, DPCD, NIN, CYSRT1, RUNX2, BTBD18, ELMOD3, MAPK8, SMCO2, ETFBKMT, CTSE, LDLRAD4, GNAI1, RAB22A, GC, MFAP5, GTF2IRD2B, CDNF, COTL1, PALMD, DNAJC8, CALB1, TPCN2, SNX4, FRS2, PLEKHA1, OBSL1, CDH13, GTF2H2C, NSFL1C, MCF2L2
